Paper: PMC7036020
Source: Rummagene, which extracts columns of genes from supplementary tables. Genes are given as human symbols even where the study used another organism, and not in the table's order.

Column: v1.xml-Table_2-SCI_level
Genes (5): CD1A, CD2, CD4, CD6, SLC25A5
